Gene lists read by software from the paper's tables and supplementary files (Rummagene). Names were converted to human gene symbols, whatever the organism studied; row order is not kept.

Genes (17): CD274 CDKN2A CDKN2B DOCK8 ELAVL2 FRMD3 IFNA17 IFNB1 IGFBPL1 KDM4C MTAP PTPRD RPS6 SHB TLE1 TUSC1 UBQLN1
Column: v1.xml-Table_5-NA

Genes (11): CDKN2A CDKN2B ELAVL2 IFNA17 IFNB1 IGFBPL1 MTAP RECK RPS6 SHB TUSC1
Column: v1.xml-Table_5-NS

Genes (18): CD274 CDKN2A CDKN2B DOCK8 ELAVL2 FRMD3 IFNA17 IFNB1 KDM4C MTAP NR4A3 NTRK2 PTPRD RPS6 SLC44A1 TLE1 TUSC1 UBQLN1
Column: v1.xml-Table_5-SV

Paper: PMC3079218
